Source: Rummagene, which extracts columns of genes from supplementary tables. Genes are given as human symbols even where the study used another organism, and not in the table's order.

Genes (6): S100A1, S100A14, S100A2, S100A3, S100A4, S100A9
Column: v1.xml-Table_1-Family_member

Paper: PMC4369764
